Paper: PMC5558637
Source: Rummagene, which extracts columns of genes from supplementary tables. Genes are given as human symbols even where the study used another organism, and not in the table's order.

Column: BMRI2017-8201672.nxml--Gene_name
Caption: meaningful candidate genes in the 38 newly identified IBD susceptibility loci are summarized in **Table 1**  Selected candidate genes in the 38 newly associated IBD susceptibility lociPTGS2LY75CD28CCL20NFKBIZOSMRAHRPTK2BNFATC1
Genes (9): PTK2B, OSMR, CD28, LY75, NFKBIZ, PTGS2, CCL20, NFATC1, AHR
